Source: Rummagene, which extracts columns of genes from supplementary tables. Genes are given as human symbols even where the study used another organism, and not in the table's order.

Genes (5): PTEN, CDKN2A, TP53, BRAF, EGFR
Column: cancers-03-01129.nxml--Unnamed_1
Caption: the formerly mentioned three pathways (50%, 64% and 68%, respectively) (see Scheme 1 and **Table 1**)  Genes or regions with the most characteristic genetic alterations in glioma subtypes. * % are calculated on a mixture of primary and secondary glioblastoma. LOH: loss of heterozygosity; PA: Pilocytic AstrocytomaBRAFIDH1/2LOH 1p19qTP53EGFRCDKN2APTEN

Paper: PMC3756406
